Paper: PMC5065590
Source: Rummagene, which extracts columns of genes from supplementary tables. Genes are given as human symbols even where the study used another organism, and not in the table's order.

Column: 204_2015_1621_MOESM1_ESM.xlsx-Tabelle1-Unnamed_0
Caption: Supplementary material 1 (XLSX 13 kb)
Genes (59): ACTB, ADH1B, ALDH1A1, APAF1, APEX1, AXIN2, B2M, BBC3, BCL2L1, BRCA1, BTRC, CDKN1A, CXCL8, DDB1, DDB2, DDIT3, E2F1, EPHX1, ERCC2, FTH1, GADD45A, GPX2, GSR, GUSB, HMOX1, KEAP1, MDM2, MGMT, MLH1, MT1X, MT2A, MYC, NAT1, NFE2L2, NFKB1, NFKB2, NFKBIA, OGG1, PARP1, PCNA, PLK3, PMAIP1, POLB, POLD1, PRDX1, RRM2B, SELENOP, SIRT2, SLC30A1, SOD1, TFRC, TNFRSF10B, TP53, TXN, TXNRD1, UGT1A1, VEGFA, XIAP, XRCC5
